Paper: PMC11889182
Source: Rummagene, which extracts columns of genes from supplementary tables. Genes are given as human symbols even where the study used another organism, and not in the table's order.

Column: 41598_2025_92550_MOESM5_ESM.xlsx-Total_quantified_proteins-Unnamed_2
Genes (1522): ANXA11 BCAP31 TARDBP YBX1 PREP ROCK2 RNPS1 TBL1XR1 PSMD5 ARPC1B NCF1 HMGB2 DKC1 DYNLRB1 MYH9 RAB5C EIF4G2 OGDH UQCRFS1 STRAP PPP2R2A PSMD7 DNASE1L1 G6PD CLTC FYB1 CCT4 ANXA6 NAGK B2M ACTR3 HEXA ISG15 YWHAQ NCBP1 COPG1 THOC2 PPM1F ACTN2 ACTR2 SSH3 LASP1 HVCN1 PTPN6 NCK2 TXNDC12 G3BP1 SKAP2 ATP1B1 RPS4X CTSS HMGCS1 PRCP BIN1 RPN2 NUDT5 HARS1 LIPA LBR DEK GOSR2 SKIC8 SEPHS1 STAT5A EIF3F GAPDH VASP GDI2 EIF2AK2 ARPC5 PRPS1L1 BIN2 YKT6 U2AF2 MNDA DARS1 SSR4 TMED9 SAMHD1 PDAP1 SLC34A2 YWHAH TPR CTRC FGB SCAMP3 MAT2A ACIN1 MTREX CAB39 DDX39A GMPPB CCAR1 PTRH2 UFL1 SEPTIN9 VPS26A ICMT COPS8 HNRNPUL2 PPA2 AHCY PPM1A PSMC2 S100A9 CCT2 FSCN1 NCLN EEF1B2 FGA CTSA PRSS55 FBL TXNL1 ATP5PB ARHGDIA PLEK NDUFA12 FAM162A LMNA GGT1 FABP3 TMA7 PDCD6IP ACP1 IMMT ECM1 RPS19 SNRNP70 PTPRCAP AMDHD2 DYNC1I2 S100A11 VDAC2 TM9SF2 ACSS2 LXN DNAJC3 CDC42 NDUFC2 SARNP MAPRE1 ACTL6A APBB1IP SFXN3 EHD4 AGK CTBP1 IDI1 NDUFS3 PSMD4 STK10 NSFL1C RAP1GDS1 PRTN3 EIF4E ARPC4 OAT GLIPR2 ACTN1 EIF3I VWF ARRB2 CYB5B TFG PYGB RALA IER3IP1 PGM1 ALOX15 MYL6B EHD3 RPS8 LSM3 FARSA SND1 USP5 MTA2 HNRNPL ZAP70 SELENOH STRN EIF2A HNRNPA3 ACSL1 RASGRP2 AZU1 RPS24 EEF1G DDX6 NQO1 DNPEP EFTUD2 NCF4 IBA57 CALM3 HMGA1 TOP2B RAD21 GSTO1 AP2A1 SCPEP1 LGMN EIF3B TUBA4A RNH1 NDUFV3 EIF3E PSMC3 POGLUT1 HNRNPA1 AARS1 METAP2 SF3A1 RARS1 CYCS RNF213 USP39 HSPA9 RPL23 ADD1 NSDHL CHCHD3 AP1G1 ARL8B MANF PPIF PAFAH1B1 ALYREF NME3 ERH TRIM28 RPS11 ACOT7 IDH3A CORO1B NHERF1 STIM1 NDUFS1 SOD2 HNRNPH1 FKBP5 GBE1 PDCD6 NDUFB4 GARS1 NCF2 DNAJB1 PSMC5 BLVRA FAM107B SERPINB9 CAST VPS4B SF3A3 ALDOC PRPF40A KCNAB2 TRIM25 SASH3 CAP1 NDUFS6 CMTM6 DRG1 AP1B1 CASP6 DLD GZMA BTF3L4 TAP1 PSMB9 CSNK2A2 ARCN1 PSMB3 OXCT1 DNAJA1 RAB10 SEPTIN7 SURF4 NDUFV2 GNB1 HUWE1 SMARCE1 MAPK1 GPI CHMP2A CD74 SEC22B DDOST UPF1 THRAP3 SH3BGRL3 PDHB NECAP2 ATP6V1C1 TPD52L2 PPID SLC25A11 SEC31A FCER1G PGD SERPINB1 ACLY CTNNBL1 P4HB RSL1D1 MX1 APEX1 EIF4G1 MZB1 MYDGF NSF ST13 SAMSN1 ITGB3 VAT1 OLA1 NFKB2 LSM8 DDX21 CAPZA1 CPSF7 PSMC6 COPA BLMH TOR1AIP1 SUCLG2 APMAP SEC23B MAP2K1 TOP1 PBXIP1 SREK1 SMARCA2 COX5A PLCG2 EIF3G STIP1 UBA2 NASP HNRNPC MSN RNPEP SRPRA OXSR1 KPNB1 PAPSS2 CD3E RTCA SPR STX11 ARHGAP45 RPL29 MTPN TERF2 COPS5 COX7C PPP1CC IQGAP1 SQSTM1 RPS21 ANXA7 PRPF6 ATOX1 WDR91 DNM2 IST1 SCAMP2 ACSS1 NDUFV1 RANBP3 TMEM43 SFXN1 HSPA6 TXNDC5 CNP FABP5 CYFIP2 NDRG1 PSMB8 ARHGDIB CASP3 FCN1 PRMT1 LTF HSPA1B RPS6 FDPS ACOT9 SRRT EIF5 GLO1 LYN SUMO2 RPS3 TMED10 TMED2 AVIL ABHD16A SAR1B NEDD8 EIF3A WARS1 ARL6IP5 ANP32E SDF2 HLA-DOB RAE1 IDE CD48 POLR2A DHRS4 VDAC3 NDUFB11 H3-3B ESYT1 CD3D SH3GLB1 YWHAG PPP1R9B HNRNPAB LSS NOSIP HINT1 RALB ILK PRDX4 SPTAN1 PFKP PRKCD WDR1 SRRM2 DDX39B RPS7 KTN1 PSMA5 LRPPRC RAP1B MTCH2 L3MBTL1 ATP5PO ARPC3 RAB7A SEPTIN1 FAH ALDH9A1 CTSD NPC1 PHB1 HSD17B12 SLC25A12 AHSA1 CCAR2 IDH2 SSB BDH1 VPS29 RPL17 CPNE1 FGD4 KPNA3 GLG1 TRA2B ERO1A SYNCRIP PRDX5 PSMD1 UBE2M LETM1 RPL19 CORO1A EVL KGD4 HEBP1 MAN2B1 CD47 HSD17B4 PPIA GP1BB CSN1S1 UMPS YWHAZ KIF5B NIPSNAP2 PSMC1 SNX2 WBP11 PLPBP TPM4 SNRPA1 CMPK1 RPIA SEC24C GYG1 PCK2 OSTF1 AK2 TOLLIP CARS1 IPO5 CLINT1 PPP1R7 EMD CYBC1 PSMA7 PSMC4 PSME3 ANKRD44 EZR PLEC DLAT HYOU1 HNRNPUL1 CARHSP1 NFKB1 MARCKS AIMP1 MBOAT7 LRRFIP1 NAPG SCFD1 CTSZ PIP4K2A CAPZA2 CNN2 FLOT2 PPP2CB SRP68 PRKAR1A TPI1 AKR7A2 RCN2 ECH1 DDX46 PSMA1 RBM25 ATP5F1A UBE2J1 RCSD1 HCLS1 SUPT16H FLII CAND1 RPL35 ATG3 AHNAK PDS5A VCP PTMA SMCHD1 SGTA DDX5 PRUNE1 COX7A2L DEF6 PLD3 APOA1 SMC1A ETFB RPL23A CORO1C DGKA BUB3 PLBD1 MOV10 RPS9 RPL18A CRKL CD5 TNC NUCLEOLIN RUVBL1 MTDH TXNRD1 GPX1 LMNB2 SLC25A1 SDHB SSR1 SHMT2 SYAP1 PCMT1 ALDH16A1 NDUFA13 U2SURP BPHL HSP90AA1 RAD23B BLVRB UQCRQ PDIA3 ME3 ATP6V1D MAPRE2 DCXR ARHGAP30 SERPINB10 SDCBP NDUFS8 NUDT21 SPTBN1 TMED7 NDUFB5 VARS1 RANGAP1 PSMB4 MARS1 ATP2A3 ATP6AP1 NME2 CXCR4 DHFR LGALS3 SDS PTPN12 ACTG1 AGFG1 NONO TMX3 RPL24 NAPA SEC11A MTX2 ADK PABPC1 PDIA4 NNT THBS1 SMARCC2 HNRNPDL ARF6 ADPRS SSRP1 DCPS DPP3 YLPM1 SYNGR2 COX6B1 F5 PDS5B RPS3A RAP2A NARS1 SRSF7 ALB RPL18 VAMP3 PARK7 OPA1 RAB11B CPT1A PRDX6 HMOX2 TCERG1 LAMTOR2 DOCK2 FIP1L1 CALD1 SMNDC1 STK24 CBFB CCT3 LGALS1 RANBP1 RPSA LAMP1 STOM SEPTIN2 CYRIB CSK TUBB RBM14 EHD1 CYB5A PPP1R12A NME1 QARS1 PPA1 BTK CRK SEC61A1 GLRX3 LDHB PCNP HNRNPH3 PSIP1 HK2 RPS16 GZMB RAB5A PLD4 MDH1 PYGM UQCRC2 S100A4 TRAP1 QDPR ANXA1 DPYSL2 TPM3 CFL1 RPL3 ETF1 FAM50A PHB2 VAPB ERMP1 EIF4A3 UBE2L3 CANX S100A6 KHSRP SPCS2 ARHGAP4 RCC2 EEF1A1 THY1 ACSL4 CYC1 GPATCH8 PPP2R1A PLGRKT POR H2AJ UQCR10 MTHFD1 SNRPA CYBA PSMD8 FGG RAB27A SET COPG2 SLC2A3 TOMM70 PITPNB ERP29 ACADM EIF5A ARMC10 PML CELF2 MYADM IFIT3 RBM39 RBMX SEC61B WTAP RPS20 PFN1 PLOD3 M6PR BID HSP90AB1 CD247 CYB5R3 RPL8 RPL7 MYH11 LAMTOR1 SERPINH1 PTPN11 MAP2K2 COPB2 ZBTB22 DOCK10 TPD52 IDH1 TWF2 UBQLN1 NUDT3 APEH HSPH1 TUBB1 PLIN3 SACM1L SNRPC RPL10A PIK3AP1 MT-CO2 CBX3 EPB41 GIMAP7 LAMP2 PSMD9 DDX19B GAR1 ESD PFDN6 MAP4 EIF4A1 PSAP S100A8 VIM CBX1 TPT1 CDC5L DDX3Y COX5B HNRNPA0 DIABLO DDB1 FMNL1 MESD LYPLA1 MATR3 TP53I11 LDHA GRB2 OTUB1 ABCB7 CISD1 CD99 LONP1 HEXB TLR2 DBI EIF4B CAT TMX4 PRDX2 USO1 CYBB LSM2 PYGL SAMM50 DPM1 NDUFA8 NIBAN1 HMGN1 RPLP0 UFM1 KCTD12 MACROH2A1 PLBD2 NDUFA10 PA2G4 ALDOA NAP1L4 VAPA NCKAP1L SGPL1 RDX STX4 ERBIN GUSB ATL3 SPAG8 CABP1 AP3D1 C1QBP WDR37 NDUFB8 ACAA1 DNAJC13 GIMAP4 NANS CSNK2A1 TAGLN2 IKBKB SEPTIN6 DENR VAV1 RPS27A STAT1 ARF4 EIF2S1 TOMM22 KARS1 ZYX PTBP3 NT5C GCA ICAM3 ATP5F1D PSMA3 HSPD1 CNPY2 CTSW GNAI2 TCOF1 PCBD2 CMBL GRHPR REL PDLIM7 ADD3 SRGAP2 EEF1D FKBP3 MYH10 ZNF207 BTF3 NACA GOT2 GATAD2B LSP1 MCU ILF2 MAPK14 RO60 EIF5B ACSL5 CLPP KRT2 DPY30 SEC63 API5 CTSB TARS1 GSN MYBBP1A DNAJC8 HNMT SF3B3 DLST SLC3A2 SNAP23 LANCL1 CDV3 MDH2 EPRS1 NUP210 TUFM SAFB CCT5 RPL15 COX4I1 PMPCB CSN2 CAVIN2 ACO1 PRKCSH GDI1 SNRNP200 GSR CAPNS1 PDHA1 HACL2 PAFAH1B3 RAB1A ARF1 AHCYL2 COMT EIF3L FABP4 MAGOH AKR1B1 GRPEL1 ARHGAP25 CBX5 YWHAB NDUFB9 ILF3 RTRAF STK4 SAE1 PRXL2A HSPA5 LRPAP1 EIF6 RIDA MECP2 SH3BGRL RPS2 HADHA NDUFA2 RPL4 HNRNPU S100A10 ETFDH TAGLN ADH5 S100A13 NIT2 LY9 PGK2 PARVG REEP5 HSD17B10 PTBP1 CSE1L PGAM1 MYL12A TES GALK1 TMED4 F13A1 HSPE1 ITGB1 LTA4H HNRNPD NPM1 ATP5ME ADPGK TLN1 HP1BP3 CKAP4 EIF2S2 HMGB1 RANBP2 EIF3H ATP5F1C SUPT5H KRT5 ESYT2 ITGA6 ECHS1 CCT7 SF3B1 LSM6 PADI2 MYO1F ARG1 ATP2A2 CPNE3 PSMD6 CSRP1 ACO2 GNPDA1 RPL35A VPS35 SF3B6 PEBP1 CDC37 TFRC UGGT1 PGM2 NOP56 XPO1 ABCF1 TGM3 APOE ITGA5 MIF STOML2 UBE2N CAPRIN1 PUF60 LMNB1 CS KRT1 RRBP1 ATP1A1 TXNDC17 S100A12 TWF1 DNAJC5 LGALS9 PARP1 LZIC GRK2 PSMD13 RAD50 GOT1 HDAC2 APOO RPS25 BDH2 PSMD2 EEF2 KRT10 GNS ARHGEF1 MPO ACADVL GMPS IL1B HNRNPR DYNC1LI1 SARS1 AP3B1 DNAJB11 NCEH1 CD163 SNRPE PKM ATP5MF WDR82 RBBP4 MRM1 ITGB2 CCT6A AP2S1 SUCLG1 PDXK ATP6V1B2 GCDH PRPS2 TMSB4X YARS1 H2BC11 HADH SF3B2 SH3BP1 FERMT3 CNPY4 SNX3 GNA13 GFPT1 CLU TBXAS1 PSME1 MAP1S ARPC2 MT-ATP8 KHDRBS1 RPL10 SH3GLB2 RAN MTAP PCBP1 TM9SF3 ME2 MYH14 CAPZB UROD SART1 RPL6 COPS6 ALDH2 H1-4 DDX1 HAGH BCLAF1 SLC25A3 SYK CKB H2AC21 NUMA1 MCM3 COPE LAMTOR3 MOB1B BRCC3 ERAP1 ALDH4A1 MYO1G SWAP70 MVP RPS18 IGLL1 GP5 TP53RK PARVB MOGS H2AZ2 NDUFA5 FAABTP IMPA1 SRP14 SAP18 CUL4B IL16 PSMD3 MAT2B DAZAP1 RPL12 ACSF2 MAP1LC3B BANF1 ISOC2 PTPRC TMCO1 H1-3 CUL3 SLC25A10 PRDX1 TAOK3 STX7 RBM8A TNFAIP8 FH SMC3 ACAA2 PRDX3 GSDMD RPL26L1 ALDH3A2 CACYBP CD93 ADGRE5 PSMB1 UBE2V2 DOCK8 HK1 RPL13 QRICH1 CAPN2 FIS1 ABI1 PSMA2 RAC2 UBE2I WAS ITGAM SUN2 OSGEP RPLP2 ELOC PDCD5 IAH1 LAP3 RASA3 GLS TMEM263 NSUN2 LCP2 CPM RALY EML4 GMFG ARHGAP1 CALU RGS10 DIAPH1 NT5C2 G3BP2 CAPG STAT6 ATP5F1B SH3BGRL2 ERAP2 GBA1 ERGIC1 HPRT1 TOMM40 TRMT112 RPA2 ASAH1 UCHL3 PPP6C IGF2R SNX6 LYZ COPS2 ATP5PF LMAN2 CD36 IARS2 PREB STAT3 FEN1 SH3KBP1 TCEA1 SRSF10 PACSIN2 SKP1 VCL CDK2 NPEPPS RPL7A TUBB4B TOM1 SRSF4 CAD NAP1L1 HSPA4 EMC1 VRK1 EPS15 LCP1 CKAP5 CCT8 SERPINB6 APOBR IFI16 SMU1 GNLY FUBP1 SERBP1 GLUD1 XPO5 EIF3D ANP32A ZC3H4 RAB18 RPS5 RTN3 GATD3 SUB1 PSMD14 NAA50 STEAP4 FADD TALDO1 EIF1AX HSPB1 CASP1 FMC1-LUC7L2 DDX17 RPS13 ATP6V0D1 SMS NOLC1 RSU1 GSPT1 FNBP1 FUS TMOD3 FKBP2 SEC23IP GPD2 LRRC59 BTN1A1 CMPK2 TRAF3IP3 SCARB2 WIPF1 COPB1 NDUFB10 KYAT3 PNP SDHC ANXA2 PCBP2 EIF3M RUFY1 ALDH7A1 USP7 SOD1 CD63 NAAA ATP6V1H UPP1 PSPC1 COPZ1 PTPRJ GLA SDHD CSTF2 TTLL12 AP2M1 FN1 FLNA VDAC1 IVD UGP2 LUC7L3 RPN1 TKT RBBP7 SRSF1 NDUFA9 RUVBL2 CNPY3 BASP1 SEPTIN11 GP1BA MICOS13 UBAP2L CALR ERP44 PCYOX1 CD44 CTSC TXN PODN STT3A MFGE8 NAA15 MS4A1 NAMPT CTSH PAK2 STXBP3 HADHB GANAB AP2B1 SFPQ ELMO2 DHDH ANXA4 SNRPB2 HNRNPF DHX15 CRYL1 SDHA UBTF ETFA ACADS TAF15 EWSR1 ATP6V1A ARRB1 ITGA2 PSMD11 WDR5 NDUFA6 NDUFS2 AP2A2 RAB14 PRPF19 SRSF2 ABCE1 RBM3 RPL9 EIF4A2 COPS4 RPL13A RPA1 XPNPEP1 TMX1 PDCD10 IDH3B EIF4H MRPL12 PITPNA UQCRC1 NAGA PRPSAP2 SNRPD1 CLIC1 HDAC1 FLOT1 ACADL CPSF6 RPRD1B LSM4 TCIRG1 DHRS7 EIF3J ACOT4 ENO1 DYNLL2 HNRNPM H4C8 SQOR CD38 PSMD12 DHX9 HNRNPA2B1 CAPN1 RCC1 SRI NOP58 PSMB2 TKFC GIT2 PRPF4 TPP2 PRMT5 THOP1 PSMA4 SAR1A SRSF3 TFAM AP1M1 DOCK11 HMGN2 HDGF HSPA8 UGDH PSME2 RAB2A SPN SNRPN HNRNPK ARPC5L PFDN2 CD180 LNPEP AK3 DBNL PDLIM1 CHMP4B RPL27 CISD2 DCTN2 CHD4 ACAT2 RACK1 NUCB1 CLTA PPP1CA TNPO1 AIF1 TAP2 ECPAS CNDP2 FKBP4 LAMTOR4 HSD17B11 PAFAH1B2 GLRX PPIB PDLIM5 NUCKS1 ACTN4 PRORP SLC25A24 PRPF8 ACAT1 AIFM1 ACTR1A DBT AKR1A1 FASN PGK1 PDIA6 NAXD RTCB RPL5 MYL9 UBA1 ITGAL PPP3CA HSP90B1 PCNA RHOG LSM7 TCP1 SART3 ANXA5 INPP5D CSN3 HBB COX6A1 ATP5PD WASF2 UNC13D DYNC1H1

Column: 41598_2025_92550_MOESM6_ESM.xlsx-Sheet1-Supplementary_Table_S2
Genes (186): GCA ERGIC1 COPB2 BANF1 CD38 GZMA DPYSL2 CSN3 MFGE8 RPN1 MVP ECM1 GGT1 LAMP1 LSM3 RAB10 CAND1 CSN2 LAMP2 PCK2 PTPRJ DLAT TMEM43 EIF4A1 QARS1 HSPE1 CLU GZMB ERP44 NQO1 SUPT5H EIF4G1 FABP4 GLRX PTRH2 PDHB RBMX EEF1A1 AKR1A1 PDXK STOM CPM RTCB RPS13 ITGAL GNA13 SND1 LRRC59 SASH3 ITGB1 SREK1 COPA ETF1 EIF2S1 COX7C TLR2 NAA15 CBFB CNN2 MCU DARS1 HSD17B4 EIF4E AHCYL2 CD163 LGALS1 HADHA ACADL ATP1B1 PLD4 SF3B6 DCTN2 GIT2 GARS1 OXCT1 CD47 DDOST ACLY ARPC5L TCIRG1 NUDT3 VPS35 AARS1 NDUFA13 CYCS CTSS DDX17 TNC RPS9 HINT1 CD36 NCBP1 HEBP1 HACL2 PNP STAT1 TUBB4B HK2 SEPTIN7 PITPNA PRMT1 ATP2A2 LETM1 GFPT1 PSMD1 ATP6V1A HNRNPDL PTPN6 TOP2B MX1 SERPINH1 RUVBL1 AHNAK SCARB2 CYB5R3 KPNB1 ITGA2 RPS19 SRPRA FLII HARS1 CD99 IFIT3 EIF3H S100A10 ESD RAE1 SSR1 YKT6 RPA1 ATP6V1B2 ANXA4 GLRX3 NSUN2 FABP5 TUBA4A MYBBP1A CUL3 GP1BB FCN1 ANXA2 SLC2A3 KIF5B HLA-DQA1 ACSS2 UQCRQ LAMTOR4 PCYOX1 INPP5D ATP6AP1 LGALS3 SNX2 UBE2M SEC23B UFL1 AKR7A2 TCOF1 ALB CSN1S1 CTSH SLC34A2 ABCE1 PTPN12 DIAPH1 CPT1A APOE IDH2 FKBP2 RBM14 LGALS9 USP7 EIF3E NAMPT SURF4 UMPS PSMC5 EFTUD2 PADI2 BTN1A1 RAB5C NME2 CCT4 GNB1 PRPF40A NOP56 OSTF1

Column: 41598_2025_92550_MOESM6_ESM.xlsx-Sheet1-Unnamed_1
Genes (191): SPR HMGB2 SNRPA SKP1 RRBP1 PLIN3 ARHGAP45 RPIA TUBB HLA-DQA1 NDUFS6 MAN2B1 TUFM ARPC5 PDCD5 ELMO2 AHNAK NIT2 LONP1 HNMT ARPC2 STIP1 LMNA WASF2 SUB1 CASP1 SPN YWHAQ ACP1 RO60 SCPEP1 CD163 MTREX BTK CAP1 PPA2 RPL27 SDCBP RBM39 PMPCB ECM1 RDX RPL19 PTBP3 DOCK2 TAF15 SDHA VCL L3MBTL1 NCK2 EPRS1 IPO5 FDPS PSMA5 NAAA RSU1 GNAI2 SAFB MYADM PIK3AP1 PRKCD ALDH2 DNAJB11 HSD17B4 SEC24C THOC2 BTF3 G3BP1 UBE2I EIF4E ARPC1B PYGL HSPA1B SRP68 CDK2 TXNRD1 SARNP PRPF19 HSPA6 GAR1 UGP2 DDX5 TLN1 LYPLA1 DAZAP1 RANBP1 PKM HSPA4 TBXAS1 KCTD12 PYGM PFDN2 ECHS1 PPP2R2A DNAJC5 RPL13A PSMA3 BRCC3 FGB EEF1A1 F5 PSME1 LIPA ARCN1 CTRC RPL10A DARS1 STK4 UGGT1 ABI1 CYB5A LNPEP S100A13 TP53RK ACTN2 SRSF1 NCF4 MECP2 SH3KBP1 XPNPEP1 SYNGR2 H1-3 TPM4 TRIM28 PTMA METAP2 DNASE1L1 RPL29 STK24 WDR1 RAB7A NIBAN1 CTBP1 CKB TAP1 PRDX2 LGALS1 RBBP7 CBX5 SYNCRIP LASP1 THBS1 SREK1 RPS8 SDHD LDHA SRI ARRB1 RALY GPATCH8 APEH F13A1 UBA1 MAP2K2 HSPH1 SMU1 S100A11 STX4 MAPRE1 SMC3 DPP3 ACTN1 RPS25 LCP2 PFN1 PITPNB EIF3F RPL18 USO1 LETM1 DEK ARMC10 DDB1 HNRNPU SKIC8 IDH3A PREP AP3B1 HMGB1 PSMC3 CASP6 WBP11 EMD SH3BGRL3 RBM3 UGDH NME2 SART1 ADD3 NT5C2 RPS3

Column: 41598_2025_92550_MOESM7_ESM.xlsx-Hoja1-Supplementary_Table_S3
Genes (48): PITPNA NOP56 BTN1A1 EIF4E CD36 SASH3 RPS13 PTPN12 ESD CD163 TUBA4A RAE1 TUBB4B CSN2 CTSH NSUN2 APOE HLA-DQA1 LETM1 ACSS2 ATP6AP1 CSN3 TCOF1 SREK1 UBE2M RBM14 PRMT1 DDX17 TNC SLC34A2 SERPINH1 CSN1S1 SEPTIN7 PLD4 PDXK AHCYL2 NQO1 ECM1 MFGE8 HINT1 TLR2 YKT6 HEBP1 CPM FCN1 GIT2 CLU AKR1A1

Column: 41598_2025_92550_MOESM7_ESM.xlsx-Hoja1-Unnamed_1
Genes (138): FABP4 CNN2 STOM EIF2S1 ARPC5L GGT1 HSD17B4 LAMP1 UFL1 CCT4 PSMC5 LGALS3 UQCRQ CD38 SLC2A3 AHNAK EIF4A1 TCIRG1 SURF4 PNP IFIT3 COX7C GZMB LSM3 RAB5C ATP6V1A RPS19 ANXA2 HARS1 OXCT1 EFTUD2 HK2 FABP5 EIF4G1 S100A10 GP1BB USP7 BANF1 LRRC59 NAMPT HACL2 ATP1B1 DIAPH1 RUVBL1 SF3B6 ACADL ABCE1 VPS35 RBMX LAMP2 PCK2 COPA IDI1 KPNB1 PADI2 LAMTOR4 ERP44 SNX2 MCU RPN1 CD99 EEF1A1 CBFB DARS1 HNRNPDL ATP2A2 GNB1 AARS1 SUPT5H MYBBP1A ALB MVP EIF3E NAA15 STAT1 PRPF40A FKBP2 ATP6V1B2 MX1 ANXA4 CUL3 RPS9 HSPE1 PCYOX1 KIF5B EIF3H RPA1 CTSS HADHA ACLY FLII ITGB1 DPYSL2 ETF1 SSR1 TOP2B CD47 GCA SEC23B RTCB OSTF1 ITGA2 CPT1A INPP5D CYB5R3 COPB2 PDHB GFPT1 GLRX3 DCTN2 AKR7A2 NME2 SND1 PTRH2 GZMA CAND1 CYCS PTPN6 ITGAL TMEM43 DDOST DLAT GARS1 PSMD1 UMPS GLRX SCARB2 SRPRA PTPRJ LGALS9 NUDT3 LGALS1 GNA13 NCBP1 ERGIC1 RAB10 NDUFA13 QARS1
